Paper: PMC10696868
Source: Rummagene, which extracts columns of genes from supplementary tables. Genes are given as human symbols even where the study used another organism, and not in the table's order.

Column: 13287_2023_3592_MOESM3_ESM.xlsx-GeneLevelDE_diff_HDR_WT_Cardio-Unnamed_2
Caption: change ≥ 0.5 when comparing GATA4_WT and GATA4_HDR differentiated cardiomyocytes (Fig. 2A; Additional file **3**)  Additional file 3: Table S1A Wild type comparing cardiomyocytes to stem (GeneLevelDE_diff_WT_Cardio_Stem). Table S1B HDR comparing cardiomyocytes to stem (GeneLevelDE_diff_HDR_Cardio_Stem). Table S1C Difference during differentiation (GeneLevelDE_diff_HDR_WT_Cardio_Stem). Gene set enrichment results. Table S1D GO term significantly enriched in wild type and HDR differentiation (GOTermEnrichedDifferentiation). Table S1E DisGenNet terms enriched in differences in differentiation comparison (DisGenNetEnrichedWT_HDR). Table S1F Kegg pathways enriched in differences in differentiation comparison (KEGGenrichedDifffWt_HDR). DataS1G Geneset DB regulation in differences in differentiation comparison (GenesetDBreg-DiffWT_HDR). DataS1H Geneset Hallmark in differences in differentiation comparison (GenesetHallmark-DiffWT_HDR)
Genes (67): CTXND1, DLL4, SERPINA3, AGTR1, TM4SF4, VTN, CLDN1, F2, CDH5, PAH, COL22A1, THEM6, NPY5R, GNG2, FGB, KLKB1, TTR, TTYH1, TRPM3, RBP4, LYNX1, ANGPTL3, SERPINA11, COL15A1, MOGAT3, AFP, TMPRSS6, GDF10, RNF128, AMBP, PDE1A, APOC2, SHOX2, F5, CHRDL1, TF, CP, OIT3, ASGR2, APOA4, CLEC14A, A1CF, PEX5L, ALB, AREG, FGA, VSNL1, ITIH2, XPNPEP2, APOB, MAGEH1, NR2F1, CD93, HSD17B2, SERPIND1, ZNF157, F11, APOA2, PECAM1, TM4SF18, AHSG, SERPINA1, AQP3, SERPINA5, HOXD8, NNAT, GATM
